Source: Rummagene, which extracts columns of genes from supplementary tables. Genes are given as human symbols even where the study used another organism, and not in the table's order.

Genes (15): PKHD1, PKD2, GANAB, IFT140, DZIP1L, ALG9, PKD1, PRKCSH, SEC61B, ALG5, CYS1, DNAJB11, SEC63, LRP5, ALG8
Column: v319.xml-Table_1-Gene_name

Genes (5): PMM2, OFD1, FLCN, COL4A1, HNF1B
Column: v319.xml-Table_2-Gene

Paper: PMC10746289
